Paper: PMC12847247
Gene lists read by software from the paper's tables and supplementary files (Rummagene). Names were converted to human gene symbols, whatever the organism studied; row order is not kept.

Column: DataSheet1.docx-2-Gene_name
Genes (7): CXCL10, SLC40A1, CXCL9, CCL4, CCL3, CXCL11, GAPDH
